Paper: PMC11298529
Source: Rummagene, which extracts columns of genes from supplementary tables. Genes are given as human symbols even where the study used another organism, and not in the table's order.

Column: 41598_2024_Article_68148.nxml-Table_3-Node_2
Genes (14): ELN, CHST7, HAS2, CD44, FBLN1, GPC4, FN1, BGN, PTPRZ1, SDC4, GPC6, CHST1, SDC1, GPC1
